Gene lists read by software from the paper's tables and supplementary files (Rummagene). Names were converted to human gene symbols, whatever the organism studied; row order is not kept.

Genes (84): KCTD7 RAB3IP MTHFR NUTF2 PTGR3 GEM STRADA CSRNP3 CEP135 RETREG1 MTM1 IKBKB RHOT1 HOXB6 CCNJ KDELR1 DYNC2LI1 SP140 KCNK6 SIN3B IYD TRIM39 IL18BP LEKR1 TENT4B ASPN PDE7A PCYT1B ERI2 BDNF DACT1 CBX2 FBXW11 PML IFI44L DENND2C UNC13C SLC25A20 ACAD8 MCHR1 PLEKHA8 DCLRE1C ADD3 PEG10 PIK3R1 ATRNL1 FYTTD1 DTNBP1 MEIS2 ID1 GDNF TMEM106A RGS7 C21orf91 NHLRC2 DERL2 ONECUT2 SUMO1 GPATCH2 CREB1 MPZL2 PC HSD11B2 BEST3 GLIS3 TNFSF14 NEURL4 CCL16 CADM2 MFAP3L PPP1R1B PDCL MYO1C SLC35A2 ATF7 ZNF655 GABRB2 TRAT1 MIGA1 KBTBD4 FAM78A LENEP IMPG1 BCL2
Column: pone.0183292.s003.csv--Unnamed_5
Caption: transcript targets had previously been documented to participate in over 400 various signaling pathways (**S3 Table**)  Expression pairing of microRNA with mRNA in exercised patients.This table associates the changes in transcript expression to changes in microRNA expression.(CSV)  Click here for additional data file

Genes (83): KCTD7 ACAD8 TRAT1 CSRNP3 MFAP3L GABRB2 DACT1 HOXB6 TRIM39 ERI2 IKBKB CBX2 RGS7 SP140 ADD3 NHLRC2 KDELR1 CADM2 RETREG1 RHOT1 DENND2C ONECUT2 LENEP ATF7 MEIS2 MIGA1 PPP1R1B PML NEURL4 IL18BP DYNC2LI1 PDE7A DCLRE1C PDCL ATRNL1 PIK3R1 FYTTD1 TENT4B UNC13C SLC35A2 GEM MTM1 CEP135 CCNJ TMEM106A HSD11B2 MPZL2 FBXW11 TNFSF14 CREB1 GLIS3 GDNF MYO1C STRADA ASPN PCYT1B ZNF655 BDNF CCL16 PC IYD PTGR3 IMPG1 GPATCH2 BEST3 DTNBP1 SLC25A20 KCNK6 DERL2 NUTF2 FAM78A LEKR1 SUMO1 SIN3B MTHFR PLEKHA8 BCL2 RAB3IP PEG10 IFI44L MCHR1 KBTBD4 C21orf91
Column: pone.0183292.s003.csv--Unnamed_6

Paper: PMC5568726
